Paper: PMC4974939
Source: Rummagene, which extracts columns of genes from supplementary tables. Genes are given as human symbols even where the study used another organism, and not in the table's order.

Column: v1.xml-Table_1-Receptor
Genes (9): TLR3, TLR9, TLR7, TLR8, TLR1, TLR4, TLR5, TLR6, TLR2
